Gene lists read by software from the paper's tables and supplementary files (Rummagene). Names were converted to human gene symbols, whatever the organism studied; row order is not kept.

Genes (688): ABAT ABCA7 ABCB1 ABCC3 ABCC6 ABCG2 ABCG4 ABHD17C ACAA2 ACADS ACER1 ACOD1 ACOX1 ACOX2 ACSF2 ACTA1 ADAM28 ADAMTS19 ADCY10 ADGRF4 ADSS1 AGBL3 AGTR1 AHCYL2 AKR1B1 ALAS2 ALDOB ALOX12 ALPK2 AMN AMT ANGPTL1 ANK3 ANKRD2 ANKRD40CL ANKS4B ANO5 ANO9 ANXA13 AOC1 APOC3 AQP11 AQP5 AQP6 AQP7 ARC ARHGEF16 ARL14 ASB4 ASCL4 ASIC5 ASPN ASS1 ATP10B ATP1A1 ATP1B1 ATP2B1 ATP6V1C2 B3GALT2 B3GAT1 B3GNT3 B3GNT6 B4GALNT2 BAD BAIAP2L1 BAIAP2L2 BARX2 BCAR1 BDH1 BMP3 BSG BSND BSPRY BTBD8 C1GALT1 C1QA C1QTNF4 C2CD2L CA12 CA2 CA8 CACNA1G CALB2 CALD1 CAMSAP3 CAPN1 CAPN13 CAPN2 CAPSL CBLC CCDC13 CCL17 CCN4 CD68 CDC42EP5 CDH7 CDHR2 CDHR5 CDK18 CDKL2 CDKN1A CDKN2B CDS1 CDX2 CELSR1 CFAP144 CFAP184 CFAP52 CFL2 CFTR CHGA CHI3L1 CHODL CHP2 CHRM1 CHRNA2 CHST4 CIDEC CIMAP2 CISD3 CKB CLCA1 CLCN1 CLCN2 CLCN5 CLDN11 CLDN2 CLDN22 CLDN23 CLDN4 CLEC12A CLEC4E CLEC6A CLRN3 CLYBL CMBL CMPK1 CMYA5 CNBD1 CNNM1 CNNM4 CNTN2 CNTN3 COBL COL17A1 COL28A1 CORO2A CPLX3 CPN1 CPNE2 CPNE5 CPNE6 CPNE8 CPT1A CRACD CRACDL CRAT CREB3L1 CREG2 CRIP1 CRISPLD1 CRYBG2 CRYM CSTA CTH CTHRC1 CTNNA3 CTSL CTXN3 CXCL13 CXCL8 CXCL9 DAB1 DAPK2 DCC DHRS11 DKK2 DMP1 DOK4 DRD1 DSC2 DUOX1 DUOX2 DUOXA2 DUSP8 ECH1 EFNA2 EFNA3 EFNA4 EHHADH ELOVL4 EMP1 ENO3 ENTPD5 ENTPD8 EPB41L3 EPB41L4B EPGN EPHA1 EPHA7 EPHB6 EPHX2 EPHX4 EPN3 EPS8L1 EPS8L2 ERICH3 ERLN ERN2 ESPN ETHE1 ETV4 EVX1 EVX2 EYA4 FA2H FABP1 FAM110A FAM162A FAM3B FAM53A FANCD2OS FBP1 FBXL4 FBXO36 FGF12 FGF14 FGF17 FGF2 FGF7 FHDC1 FHIP1A FHOD3 FMO3 FNDC7 FOXA1 FOXD1 FRK FRMD1 FRZB FSD1 FSTL5 FUT1 FUT2 FUT4 FXYD4 FYB2 GADL1 GAL3ST1 GAL3ST3 GALE GALNT12 GALNT8 GAREM1 GATA4 GCDH GCNT3 GCNT4 GDPD2 GGT1 GIPC3 GJB1 GJB2 GJB3 GJB5 GJC3 GLDN GLOD5 GLYCTK GM2A GMPR GOLGA7B GP2 GPNMB GPR137 GPR155 GPRC5A GRAMD1C GRB7 GRID1 GRIK1 GRM5 GSTK1 GTF2IRD1 GUCA2B HCN2 HDHD3 HEMGN HEPH HHLA2 HIF3A HIGD1A HIGD2A HKDC1 HNF1A HNF4G HOXA13 HOXB13 HOXB6 HOXB8 HOXB9 HOXC4 HOXC5 HOXC6 HOXD12 HOXD13 HPGD HPGDS HRH4 HS3ST2 HSD11B1 HSD11B2 HSPA6 IDH1 IGF2BP2 IGSF6 IGSF9 IHH IL12B IL17RC IL17RE IL1R2 IL1RN IL22RA1 IL33 IL36G INAVA INPP5J INSIG2 INSL5 IRF6 ISL2 ITGA6 ITPK1 IVD IZUMO1 KCNE3 KCNIP1 KCNJ2 KCNJ6 KCNK1 KCNK5 KIF25 KLF4 KLHDC7A KLHL32 KLK7 KRT18 KRT20 KRT76 KRT8 KRTCAP3 KY LAD1 LAMC2 LDHD LGALS3 LGALS4 LIM2 LIPH LMAN1L LMO7 LMTK1 LPCAT4 LPO LRATD1 LRG1 LRP2 LRRC66 LRRC75A LRRTM3 LYZ MAFA MAL2 MALL MAP2K2 MAP7D2 MAPK4 MAPRE3 MARCHF1 MARVELD3 MAST4 MBOAT1 MCEMP1 MCOLN3 MDGA1 ME1 MEFV MEP1B MFSD6 MGAT4B MIER3 MKRN2OS MMP1 MMP15 MMP28 MMP9 MMUT MNX1 MOGAT1 MORC1 MORN3 MPV17L MS4A12 MS4A2 MS4A7 MSI1 MST1 MST1R MUC13 MUC5AC MUC6 MYBPC1 MYH14 MYO15B MYO18A MYO1A MYO1D MYO5B MYO7B NEURL1B NEURL3 NEXN NHERF1 NHSL1 NHSL3 NIBAN2 NINJ2 NKX3-1 NKX3-2 NLRP12 NLRP6 NMBR NME8 NNAT NOL4L NOS2 NOX1 NOXO1 NPY1R NQO1 NR0B2 NR1H4 NRG1 NRTN NXPH3 NYAP1 OLR1 OMD OTOP3 OVOL1 OXCT1 P2RY4 PABPC4L PADI1 PAPSS2 PAQR8 PARVB PCDH11X PCDH15 PCDH18 PCDH8 PCK1 PDE11A PDE8B PDZK1IP1 PEX5L PGAP4 PGAP6 PITPNM3 PITX2 PIWIL2 PIWIL4 PKIB PKLR PKP1 PLA2G4D PLA2G4F PLCD1 PLCD3 PLCE1 PLEKHB1 PLEKHG6 PLS1 PNLIPRP3 POF1B POLD4 POPDC1 POSTN PPARD PPARG PPP1R14C PPP1R14D PPP1R1A PRAP1 PRKCZ PROM1 PRR13 PRR15L PSAT1 PTGR1 PTGS2 PTN PTPRH PTX3 PWWP3B PXMP2 QPCT RAB11FIP4 RAB23 RAB32 RAPGEFL1 RBP2 RBP4 REEP6 REP15 RETN RGL3 RGS17 RHOF RHOV RILPL1 RNASEL RNF128 RNF152 RNF182 RNF222 RPL22L1 RSPH1 RTP5 S100A12 S100A2 S100A9 S100G SACK1D SAPCD1 SCIN SCNN1B SCNN1G SDR42E1 SECTM1 SELENOM SERINC2 SERPINB11 SERPINB5 SERPINB7 SFN SFTPB SGPP2 SH2D1A SHC2 SHROOM3 SIGLEC15 SIM2 SLC12A3 SLC13A1 SLC13A2 SLC14A1 SLC16A1 SLC16A5 SLC18A1 SLC19A3 SLC1A3 SLC25A22 SLC26A3 SLC26A5 SLC28A2 SLC30A10 SLC34A2 SLC35C1 SLC38A4 SLC39A4 SLC39A5 SLC44A4 SLC50A1 SLC67A1 SLC6A11 SLC6A19 SLC6A4 SLC6A8 SLC9A2 SLC9A3 SMIM22 SMIM24 SMPD3 SNCB SOWAHA SOWAHB SPATA20 SPDEF SPDYC SPINT1 SPIRE2 SPP1 SPTLC3 SQOR SRSF12 SST ST6GALNAC6 STEAP4 STMND1 STX19 SUOX SYN2 SYNGR3 TBPL2 TBX3 TCEA3 TCEAL5 TEX11 TEX15 TEX9 TFEC TGM6 THEM4 TIAM2 TICAM1 TIMP1 TINAG TM4SF20 TM6SF2 TM7SF2 TMC4 TMC5 TMEM125 TMEM139 TMEM141 TMEM171 TMEM182 TMEM200A TMEM236 TMEM253 TMEM267 TMEM45B TMEM54 TMEM61 TMEM62 TMEM63B TMEM82 TMEM98 TMIGD1 TMPRSS2 TNFRSF11A TNIP3 TPH1 TPRN TPSG1 TREM1 TRIM15 TRIM40 TRPM5 TRPM6 TRPV3 TRPV5 TSKU TSPAN1 TSPAN7 TSPAN8 TSTD1 TTBK1 TTC22 TTC38 TTLL6 TUBAL3 TUBB4A UGDH UGT8 UNC5D UPK3A UPK3B URAD USH1C USP2 VDAC1 VDR VIL1 VIPR1 VSIG10 VWA7 VWC2 WBP2NL WEE2 XIRP2 ZBTB7B ZNF19 ZNF229 ZNF80 ZP2
Column: DataSheet_2.xlsx-DEGs-Unnamed_1; DataSheet_2.xlsx-SCFA-DEGs_assciation-1-Table_S6h-1_Correlation_between_the_SCFAs_and_DEGs_correlation_coefficient; DataSheet_2.xlsx-SCFA-DEGs_assciation-2-Table_S6h-2_Correlation_between_the_SCFAs_and_DEGs_p_value
Caption: p value < 0.05 were identified between the two sections ( Figure 5A and **Supplementary Table 6A**)  Click here for additional data file

Genes (84): ANK3 ANKRD40CL ANKS4B BAD BCAR1 C1QA CCL17 CD68 CLEC12A CLEC4E CLEC6A CPNE5 CPNE8 CXCL13 CXCL8 CXCL9 DUOX2 DUOXA2 EPGN EPHB6 FOXA1 GAL3ST1 GAL3ST3 GAREM1 GCNT3 GCNT4 GGT1 GSTK1 HNF1A HOXA13 HRH4 HSPA6 IGSF6 IGSF9 IL17RC IL17RE IL1R2 IL1RN IL22RA1 IL33 INAVA IRF6 ITGA6 KLF4 LYZ MAL2 MALL MAP2K2 MAPK4 MMP1 MMP15 MMP28 MMP9 MS4A12 MS4A2 MS4A7 MST1 MST1R MUC13 MUC5AC MUC6 NLRP12 NLRP6 NOS2 NOX1 NOXO1 NQO1 RBP2 RNASEL SECTM1 SELENOM SLC25A22 SLC26A3 SLC44A4 STEAP4 SUOX TBX3 TICAM1 TIMP1 TMEM98 TNFRSF11A TNIP3 VIL1 ZBTB7B
Column: DataSheet_2.xlsx-DEGs_related_immune-Unnamed_2
Caption: p value < 0.05 were identified between the two sections ( Figure 5A and **Supplementary Table 6A**)  Click here for additional data file

Genes (71): ACAA2 ACADS ACER1 ACOX1 ACOX2 AKR1B1 ANGPTL1 ANO9 ANXA13 APOC3 B3GALT2 B4GALNT2 BAIAP2L2 BDH1 CA2 CDS1 CFTR CPT1A DHRS11 EHHADH ELOVL4 EPHX2 FA2H FABP1 FOXA1 FUT2 GCDH GDPD2 GLYCTK GM2A GRB7 HPGD HPGDS HSD11B1 HSD11B2 INPP5J INSIG2 IVD KCNJ2 LIPH LPCAT4 MBOAT1 ME1 MOGAT1 NR1H4 OXCT1 P2RY4 PAQR8 PCK1 PGAP4 PITPNM3 PLA2G4F PLCD1 PLCE1 PNLIPRP3 PPARD PPARG PTGS2 S100G SDR42E1 SERINC2 SGPP2 SLC35C1 SMPD3 SPP1 SPTLC3 THEM4 TM6SF2 TM7SF2 UGT8 VDR
Column: DataSheet_2.xlsx-DEGs_related_lipid_metabolism-Unnamed_2
Caption: p value < 0.05 were identified between the two sections ( Figure 5A and **Supplementary Table 6A**)  Click here for additional data file

Genes (42): ANK3 BCAR1 CD68 CLEC12A CLEC6A CXCL9 DUOX2 EPGN EPHB6 GAREM1 GCNT3 GCNT4 HNF1A HOXA13 HRH4 HSPA6 IGSF9 IL17RC IL17RE IL1R2 IL22RA1 IL33 INAVA KLF4 MALL MAPK4 MMP15 MMP9 MS4A2 MS4A7 MST1 MST1R NOS2 NOXO1 RNASEL SELENOM SLC25A22 STEAP4 TBX3 TMEM98 TNFRSF11A ZBTB7B
Column: DataSheet_2.xlsx-Immune_DEGs-species_assciation-Table_S6e-1_Correlation_between_the_immune-related_DEG_expression_and_differentially_enriched_species_correlation_coefficient
Caption: p value < 0.05 were identified between the two sections ( Figure 5A and **Supplementary Table 6A**)  Click here for additional data file

Genes (39): ACADS ACOX1 ACOX2 AKR1B1 APOC3 B4GALNT2 BAIAP2L2 BDH1 CFTR FA2H FUT2 GCDH GLYCTK GM2A HPGDS INPP5J INSIG2 KCNJ2 LIPH LPCAT4 MBOAT1 ME1 NR1H4 P2RY4 PAQR8 PCK1 PGAP4 PLCE1 PNLIPRP3 PPARD PPARG PTGS2 S100G SDR42E1 SGPP2 SLC35C1 SMPD3 TM6SF2 TM7SF2
Column: DataSheet_2.xlsx-Lipid_DEGs-species_assciation-Table_S6f-1_Correlation_between_the_expression_of_DEG-related_lipid_metabolism_and_differentially_enriched_species_correlation_coefficient
Caption: p value < 0.05 were identified between the two sections ( Figure 5A and **Supplementary Table 6A**)  Click here for additional data file

Genes (11): C1QA CPT1A FABP1 GAPDH GCNT3 GSTP1 LIPH LYZ MUC6 PPARD PPARG
Column: DataSheet_1.doc-1-Target_genes
Caption: weight: 232 ± 4 kg were selected for this study; details were shown in **Supplementary Table 1**  Click here for additional data file

Paper: PMC9716284
